Gene lists read by software from the paper's tables and supplementary files (Rummagene). Names were converted to human gene symbols, whatever the organism studied; row order is not kept.

Genes (349): ABLIM1, ADGRE3, ADGRG1, AHCYL1, AHNAK, AHSP, AIM2, ALAS2, ALDH9A1, ALOX15, AMPD2, ANKRD22, ANXA3, APBB1, APOBEC3A_B, ARG1, ARL4A, ARL4C, ATM, ATP1A1, ATP5F1E, AZU1, BATF2, BCL11B, BCL2A1, BHLHE40, BNIP3L, BOLA2, BPGM, BPI, CA1, CA2, CAMP, CANX, CARD11, CARD16, CASS4, CAVIN2, CCNY, CCR3, CCR7, CD177, CD244, CD247, CD274, CD4, CD40LG, CD5, CD7, CD93, CDKN1C, CEACAM6, CEACAM8, CERK, CES1, CHD3, CHD4, CHPT1, CIRBP, CLC, CLEC2B, CLEC4D, CMPK2, COL6A2, CPPED1, CREG1, CRISP3, CSF1R, CSTA, CTSG, CTSW, CYFIP2, CYSTM1, DDIT4, DDX24, DDX6, DEFA1, DEFA1B, DEFA3, DEFA4, DGKA, DHRS3, DHRS9, DIAPH1, DSTN, DYRK2, EEIG1, EIF2AK2, EIF3A, EIF3L, EIF4B, ELANE, EPSTI1, ESYT1, ETS1, ETV7, F13A1, FAM168B, FCER1A, FCER2, FCGR1A, FCHO1, FCMR, FCRL6, FECH, FHL1, FLNA, FOXP1, FYN, GANAB, GATA2, GBP1, GBP5, GFUS, GIMAP1, GIMAP8, GLRX5, GMPR, GNAQ, GNLY, GPR183, GYPA, GYPB, GYPE, H2BC5, HBD, HBM, HBQ1, HBZ, HEMGN, HERC5, HLA-DQA2, HLA-DRB3, HLA-DRB4, HMBS, HMGB2, HNRNPA0, HNRNPU, HNRNPUL2, HOPX, HP, HP1BP3, HVCN1, IDS, IFI27, IFI35, IFI44, IFI44L, IFI6, IFIT1, IFIT1B, IFIT2, IFIT3, IFIT5, IFITM1, IFITM3, IGF2R, IGLL5, IL18R1, IL18RAP, IL1RAP, IL1RN, IL2RB, IL5RA, IL7R, IQGAP1, IRF7, IRF8, ISG15, ITGA6, ITK, JAK1, JCHAIN, KCNN2, KLC3, KLF1, KLF13, KLRB1, KLRC3, KLRF1, KRT1, LBH, LCN2, LDLRAP1, LEF1, LGALS3BP, LILRA1, LILRA4, LTF, LY6E, MAP3K7CL, MARCKSL1, MATK, MCEMP1, MMP8, MMP9, MPO, MPZL1, MPZL3, MS4A3, MSN, MT2A, MTPN, MTSS1, MX1, MYBL1, MYH9, MYOM2, MZB1, NCR3, NELL2, NIBAN1, NUCLEOLIN, OAS1, OAS2, OAS3, OASL, OLFM4, OSBP2, OTOF, P2RY10, PABPC1, PABPC4, PACS1, PAGE2B, PBXIP1, PDCD4, PECAM1, PGLYRP1, PHOSPHO1, PI3, PID1, PIK3IP1, PLEK2, PLSCR1, PNP, PRDX2, PRF1, PRKAR1A, PRKCH, PRKCSH, PRNP, PRPF8, PRTN3, PTGDR2, PTGDS, PTTG1, RAP1GAP, RAPGEF1, RASA3, RASGRP1, RBL2, RBM38, RCAN3, RETN, RFTN1, RHAG, RIOK3, RNASE1, RNASE2, RNASE3, RNF44, RPL36A, RSAD2, RTP4, RUNDC3A, RUNX3, S100A12, S100A8, S100A9, S1PR1, S1PR5, SAMD9L, SELENBP1, SERPING1, SESN1, SGK1, SH2D1B, SHISA4, SIAH2, SIGLEC1, SIGLEC10, SKI, SLC14A1, SLC26A8, SLC2A1, SLC31A2, SLC37A2, SLC38A1, SLC4A1, SLC6A8, SMARCA2, SMARCC2, SMIM1, SMIM24, SMOX, SMTNL1, SNAP23, SNCA, SON, SORL1, SPATS2L, SPOCK2, SPON2, SPTAN1, SRPK2, SRRM2, SSH2, ST6GAL1, ST6GALNAC4, STK10, SULT1A4, SUN2, TAF15, TBL1X, TC2N, TCF7, TCN1, TENT5C, TFDP1, TGFBI, TGFBR2, TGM2, THEM5, TIMM10, TLE3, TLN1, TMCC2, TMEM158, TMEM164, TMOD1, TNFAIP6, TOP2B, TPPP3, TRABD2A, TRIM22, TUBB1, TXK, USP18, VSIG4, WDR82, WLS, XAF1, XK, YOD1, ZAP70, ZFP36L2, ZMAT2, ZNF80
Column: oncotarget-09-14862-s002.docx-0-Symbol
Caption: with 190 being up-regulated and 230 down-regulated in SLE patients when compared with HC (**Supplementary Table 1**)

Paper: PMC5871083
